Paper: PMC8146906
Gene lists read by software from the paper's tables and supplementary files (Rummagene). Names were converted to human gene symbols, whatever the organism studied; row order is not kept.

Column: Data_Sheet_2.xlsx-Supplementary_Table_1-Unnamed_2; Data_Sheet_2.xlsx-Supplementary_Table_3-Unnamed_1; Data_Sheet_2.xlsx-Supplementary_Table_4-Unnamed_1; Data_Sheet_2.xlsx-Supplementary_Table_5-Unnamed_1; Data_Sheet_2.xlsx-Supplementary_Table_6-Unnamed_1; and 1 more
Caption: as the maturity group and the germplasm pool they belong to are given in **Supplementary Table 1**  Click here for additional data file
Genes (19): IL17A, IL13, IL9, TXLNA, IL20, IL7, IL19, CXCL8, IL4, IL15, IL5, IL16, IL11, IL18, IL6, IL1A, IL3, IL10, IL2
